Paper: PMC2691932
Gene lists read by software from the paper's tables and supplementary files (Rummagene). Names were converted to human gene symbols, whatever the organism studied; row order is not kept.

Column: 239_2009_9225_MOESM3_ESM.xls-Feuil1-Unnamed_1
Caption: XLS 69 kb
Genes (42): AKTIP ATG3 BIRC6 CDC34 CYB561D2 TSG101 UBE2A UBE2B UBE2C UBE2D1 UBE2D2 UBE2D3 UBE2D4 UBE2E1 UBE2E2 UBE2E3 UBE2F UBE2G1 UBE2G2 UBE2H UBE2I UBE2J1 UBE2J2 UBE2K UBE2L3 UBE2L6 UBE2M UBE2N UBE2NL UBE2O UBE2Q1 UBE2Q2 UBE2R2 UBE2S UBE2T UBE2U UBE2V1 UBE2V2 UBE2W UBE2Z UEVLD UFC1

Column: 239_2009_Article_9225.nxml--Gene
Caption: We found only 10 ortholog genes present in all 7 species (listed in Table **2**)  List of protein sequences used for concatenation in the studied speciesUBE2KUBE2AUBE2G2UBE2D1UBE2J2UBE2HUBE2IUBE2MUBE2NUBE2V12002
Genes (37): AKTIP BIRC6 CDC34 UBE2A UBE2B UBE2C UBE2D1 UBE2D2 UBE2D3 UBE2D4 UBE2E1 UBE2E2 UBE2E3 UBE2F UBE2G1 UBE2G2 UBE2H UBE2I UBE2J1 UBE2J2 UBE2K UBE2L3 UBE2L6 UBE2M UBE2N UBE2NL UBE2O UBE2Q1 UBE2Q2 UBE2R2 UBE2S UBE2T UBE2U UBE2V1 UBE2V2 UBE2W UBE2Z

Column: 239_2009_Article_9225.nxml--Sc
Genes (7): UBE2D2 UBE2H UBE2I UBE2K UBE2M UBE2N UBE2V2

Column: 239_2009_Article_9225.nxml--Sp
Genes (7): CDC34 UBE2D2 UBE2H UBE2I UBE2K UBE2M UBE2N

Column: 239_2009_Article_9225.nxml--Hs
Genes (10): UBE2A UBE2D1 UBE2G2 UBE2H UBE2I UBE2J2 UBE2K UBE2M UBE2N UBE2V1
